Paper: PMC8580948
Gene lists read by software from the paper's tables and supplementary files (Rummagene). Names were converted to human gene symbols, whatever the organism studied; row order is not kept.

Column: DataSheet_2.xlsx-Original_Data-Unnamed_1; DataSheet_2.xlsx-All_Genes-Unnamed_1
Caption: Click here for additional data file
Genes (145): ID1, TCF3, CLDN2, TCF19, CLDN23, WNT8B, WNT3, FZD10, TCF23, LBH, WNT4, LRP1B, WNT9B, JAG1, WNT3A, FZD3, DKK1, FST, EDN2, WNT7B, FOXN1, NRCAM, LRP10, ID2, TCF20, CLDN15, CTNNB1, PPARG, CLDN8, DVL3, FZD5, DKK4, EFNB3, FZD8, DKK3, CLDN11, WNT9A, GAST, GSK3B, CCND3, FOSL1, WNT10B, DVL1, PPARA, FN1, WNT2, LRP12, CLDN19, KREMEN2, WNT10A, WNT5B, POU5F1, TIAM1, CLDN3, DVL2, WNT6, MMP26, EDN1, DKKL1, TIAM2, BMP4, EFNB2, FZD2, CLDN9, FZD1, TCF21, CCND2, CLDN16, CLDN20, DKK2, LGR5, TNFSF11, SOX9, MMP9, BIRC5, TCF15, TCF7, TCF7L1, CLDN17, VEGFA, JUN, FOSL2, MYC, CLDN5, LRP1, AXIN2, MET, PPARD, SNAI1, KREMEN1, TCF7L2, TCF4, EFNB1, TCF25, LRP2, SALL4, WNT2B, LRP5, GSK3A, LRP6, LRP4, VEGFC, CLDN18, MMP2, FGF18, CCND1, PLAUR, SOX17, FZD6, WNT11, DLK1, ID3, FZD4, CLDN10, EDN3, NKD2, FGF9, WNT7A, NOS2, WNT8A, LEF1, NANOG, L1CAM, NKD1, LRP3, FZD7, LRP11, WNT1, TCF12, CCN1, CLDN6, VEGFB, CLDN14, CLDN4, PTTG1, JAG2, MMP7, JUNB, WNT5A, WNT16, NOS3, CLDN7, JUND, FZD9, AXIN1

Column: DataSheet_2.xlsx-Significant_Genes-Unnamed_1
Caption: Click here for additional data file
Genes (137): DKK4, ID2, WNT16, DVL3, TCF12, PLAUR, DKK2, TIAM1, DVL2, LRP12, MET, NKD1, VEGFB, PPARG, TCF23, FZD4, VEGFC, FZD8, CLDN18, LRP10, TCF7, EFNB3, CLDN3, KREMEN2, WNT4, CLDN20, MMP2, TCF25, FOSL1, CCND2, EDN1, SNAI1, BMP4, TIAM2, FGF18, FZD9, TCF4, JAG1, MMP26, CLDN4, WNT11, FZD5, WNT7B, JUND, FZD10, NKD2, WNT7A, FOSL2, CCND3, WNT5A, WNT8B, PTTG1, CLDN23, FN1, PPARA, WNT3A, ID1, JAG2, DKKL1, NOS2, FZD2, DKK3, DKK1, KREMEN1, WNT1, CCN1, L1CAM, POU5F1, CLDN19, TCF20, VEGFA, TCF19, SOX9, CLDN7, TCF15, CLDN11, AXIN1, WNT3, CLDN16, JUNB, WNT8A, FZD1, DLK1, CLDN6, CLDN17, AXIN2, WNT10A, CLDN15, EDN3, CLDN5, LEF1, LRP1, CTNNB1, LRP3, WNT6, CCND1, GSK3B, WNT10B, TCF3, SALL4, JUN, CLDN2, NANOG, LGR5, TCF7L1, PPARD, CLDN14, FST, FZD6, EFNB1, LRP1B, LRP11, FGF9, DVL1, CLDN8, ID3, MMP9, MYC, LRP5, TCF7L2, EFNB2, TCF21, FZD3, LBH, WNT5B, SOX17, TNFSF11, GAST, WNT9A, BIRC5, MMP7, LRP2, WNT9B, GSK3A, NOS3, CLDN9, NRCAM

Column: DataSheet_2.xlsx-Hoja1-AXIN2
Caption: Click here for additional data file
Genes (82): FOSL2, VEGFA, KREMEN2, DKK3, SOX17, WNT10A, MYC, MMP2, EFNB2, DKK1, WNT5A, ID3, TCF7L1, WNT3A, TCF3, CLDN7, ID2, MET, SOX9, WNT3, CCND3, DVL2, PTTG1, FZD5, WNT10B, LRP5, CLDN15, LEF1, TCF4, WNT6, MMP7, FZD1, LRP1, LRP10, TIAM1, MMP9, CLDN18, WNT1, CLDN4, FZD6, CCND2, JUNB, JUND, TCF25, BIRC5, NKD2, KREMEN1, SALL4, FZD4, JAG1, EDN1, CLDN6, LRP3, POU5F1, CLDN19, TCF7L2, TCF19, TCF20, SNAI1, FOSL1, PPARA, PLAUR, EFNB1, FZD9, ID1, CTNNB1, GSK3B, NOS3, CLDN3, NANOG, FGF18, DVL3, WNT4, CCND1, FST, VEGFB, JUN, CCN1, FZD10, GSK3A, FN1, TCF7
